Source: Rummagene, which extracts columns of genes from supplementary tables. Genes are given as human symbols even where the study used another organism, and not in the table's order.

Genes (5): C5 C4A C2 C6 C3
Column: pone.0310974.s004.docx-0-Component; pone.0310974.s005.docx-0-Component

Paper: PMC11521282
